Paper: PMC11576641
Gene lists read by software from the paper's tables and supplementary files (Rummagene). Names were converted to human gene symbols, whatever the organism studied; row order is not kept.

Column: 439_2024_Article_2715.nxml-Table_1-Gene
Genes (27): GPATCH4, ANKDD1B, SCYGR10, OR52P1, VN1R5, OR8G1, OR4L1, PRSS48, OR4C45, ATP13A5, ADAM2, OR3A1, OR4K3, H2BW2, PSG7, TAAR2, SIGLEC16, GSTT2, SPEGNB, ZNF681, ZAN, CYP4B1, VWDE, IDO2, ALG1L2, RHBG, TPSB2

Column: 439_2024_2715_MOESM1_ESM.xlsx-Recent_paralogues-Additional_table_7
Genes (119): GPRC6A, SIGLEC16, PSG1, COL16A1, FUT2, ZNF681, FMO2, MS4A14, TPSB2, TIGD6, GPR135, GRIN3B, TEX26, RHD, SIGLEC12, PCDHGA8, PSG8, ATP13A5, ABO, ZNF117, LGALS8, ACTN3, SLFN12L, SIGLEC5, GAB4, SLC22A14, KRT24, AKR1E2, ADAM2, ZACN, TAAR2, HTR3D, RETNLB, SLC22A25, PKD1L2, CYP2D7, FAM187B, KIR2DS4, CNTNAP3B, KLK12, PKD2L1, GPR33, MS4A12, ZNF80, CYP2F1, GUCA1C, PTCHD3, CHRFAM7A, GLT6D1, GABRR3, PGPEP1L, CD300H, CYP3A43, IFNE, HTN3, MROH5, PRB1, H2BW2, RFPL1, CASP12, KRTAP10-6, ZNF860, APOL3, CYP4B1, KRT37, CFHR1, KRTAP4-8, PSG9, CYP3A5, IFNL4, ZAN, KCNMB3, FCGR2C, ERV3-1, PSG7, CCR5, PNLIPRP2, ANKDD1B, CBY2, GPR42, HSD17B13, KRTAP13-2, DDIT4L, SLC22A10, SLFN13, GPR142, CD200R1L, IFNA10, P2RX5, SDR42E1, AGAP6, CELA1, ANKRD36, ABCA10, ZNF480, GOLGA8S, COL6A5, NACA2, KRTAP1-1, SERPINB11, SPEGNB, SLC6A18, HNRNPA1L2, ULBP3, UBE2NL, SEC14L4, DNAJB7, ACSM2A, EGF, ALG1L2, VN1R5, RHBG, AKR7L, IDO2, RABL2A, SERPINA2, TPSD1, PRSS48, GSTT2

Column: 439_2024_2715_MOESM1_ESM.xlsx-Recent_paralogues-Unnamed_1
Genes (900): APOL6, MS4A12, CMA1, TPSD1, CYP2D7, ZNF25, KRT34, CASP3, KLK7, CELA3B, ADAM7, LILRA4, PCDHGB1, GBGT1, ACSM6, CELA2B, CEACAM7, PCDHGC3, LGALS9C, LILRB5, SLFN14, PCDHB16, FMO1, TPSB2, HNRNPA1L3, KRT27, CNTNAP3, ZBTB11, ZNF324B, SERPINB12, MZF1, TRIM64C, KLK13, P2RX4, PSG3, CELA2A, ACKR4, CXCR6, CXCR5, SERPINA3, SLC22A31, C5AR2, KRTAP5-5, ZNF222, TRIM64, ZNF180, ZNF676, TMIGD3, CNTNAP4, KRTAP10-9, KRT31, SLC22A13, ZNF765, KRTAP4-16, ZNF20, FCRL6, PRSS33, ZNF320, GZF1, FCRLB, ZNF860, PCDHB13, SLC6A19, KLK2, GAB2, CTSG, AKR1B15, KIR3DL3, ZNF286A, PSG9, RETN, PCDHGA12, CYP2J2, ANKRD36C, CD300LB, RFPL4B, P2RX1, AKR7A3, VSTM1, RABL2B, ZNF529, POGK, PTCHD4, IFNW1, ZNF582, IFNA10, LILRA3, GSTT2B, KLK1, KRTAP12-4, ZSCAN2, PCDHB4, FCRL2, PCDHGB3, KRTAP9-6, TPSAB1, ZNF235, ZNF114, ABCA6, KRTAP5-6, PCDHGB6, KRTAP5-4, FCRL4, KIR2DL4, SLC22A9, KRT26, TRIM43, ZNF233, PRSS21, ZNF195, SERPINI1, ZNF398, PCDH9, P2RX7, PCDHGA3, ZKSCAN7, CYP2A7, PCDH17, ZNF578, ZNF880, ANKRD62, FCGR2A, ADAM15, PCDHGA1, ZNF254, IFNA16, ZNF669, ZNF436, IFNA6, ZNF735, IFNA4, GZMA, AKR1C1, PCDHA13, GAB1, TREML1, IDO1, CCR2, CMKLR1, ZFP1, KRTAP5-2, CCDC70, FCGRT, ZNF124, CYP2F1, SERPINA6, SLFN13, CYP4F8, ZNF680, CD300C, KCNMB1, TAAR9, KIR3DS1, ZNF141, AKR1D1, ZNF34, AGAP4, SEC14L3, AKR1C3, SERPINF1, HTR3E, KRTAP4-4, PCDHGC4, SDR42E2, KLK11, ZNF584, ZNF628, TRIM49, ZNF816, SLC22A10, PCDHGA11, ZNF616, SIGLEC7, KRTAP10-5, CEACAM16, SERPING1, PRB3, SERPINA2, LILRA6, ERVMER34-1, KRT17, KRTAP4-1, ZNF614, KRTAP5-10, PCDHGB5, KRTAP5-1, IFNL1, AGAP2, PCDHB11, TRB, KRTAP4-6, CYP4F22, CX3CR1, LGALS9, SERPINB11, GOLGA8B, GOLGA8K, SERPINA11, ZNF554, PCDHB9, ZNF677, KRTAP4-9, LAIR2, ZNF3, ZNF70, ZNF460, SIGLEC6, MILR1, KRTAP12-3, SLC22A16, LGALS12, GOLGA8G, LILRB2, PCDHGA10, DDIT4, RAET1E, SERPINA5, ZNF230, SERPINA9, RAET1L, FMO2, ZNF519, PCDH11X, KRT28, TAS1R1, GOLGA8N, LILRA5, ATP13A4, CD33, ZNF467, FCMR, AGAP1, H2BW1, LGALS16, ANKRD36B, VN1R2, KRTAP9-2, HNRNPA2B1, MS4A18, LOC100996750, KRTAP13-4, CD200R1, TRIM43B, ZNF37A, OSCAR, KRTAP10-8, ADAM18, PCDHA12, KRTAP10-1, AGAP5, MS4A7, GUCA1A, ZNF19, KRTAP29-1, ZNF766, GOLGA6C, ZNF891, LILRA2, PIGR, SLC22A23, IFNA5, ZNF641, ZNF440, SIGLEC8, CYP2S1, MICA, ZFP3, ZSCAN10, PRSS57, FCGR2B, GSTT1, LGALS9B, PRB4, ZNF425, XCR1, KRTAP1-3, ZNF85, ZNF793, PCDHGC5, SERPINA4, ALG1, PRB2, PCDHA2, ADAM21, SERPINB13, RHCG, KRTAP9-7, CEACAM20, SERPIND1, ANKRD30A, ZNF724, MR1, COL4A1, NACA, SLC22A14, PCDH8, KRT14, KRTAP9-9, GLT6D1, ZNF813, MS4A13, PSG6, ZNF727, ZNF479, ZNF665, KRT13, ZNF728, MS4A14, AKR1B10, COL4A3, KRTAP9-3, KRTAP12-1, ZNF248, APOL1, RHD, HLA-C, SIGLEC11, C3AR1, CD300LG, MROH6, ULBP1, KRTAP10-7, CYP2C8, IFNB1, PNLIP, ZNF761, C5AR1, SPEG, VPREB1, GAB3, PCDHGB4, ZNF324, CYP4X1, IFNL2, TRIML2, TPSG1, CYP2A13, ZNF66, ZNF333, PCDHA9, ACSM4, PCDHA8, ZNF415, SERPINA12, CD1B, GZMH, FAM187A, ZNF675, CYP4Z1, KRT33A, KRTAP10-6, ZNF75A, HLA-E, KRT10, IFNA14, AZU1, GUCA1B, KLK3, CD1A, TRIM49C, KRTAP2-4, CYP3A43, ADAM20, LGALSL, FPR2, KRTAP12-2, ANKRD18A, HTR3D, KRTAP13-2, KRTAP4-12, PCDH7, GABRR1, FCRL5, ACSM5, LGALS14, ZNF273, TAAR5, TARM1, KRTAP4-7, IFNK, CYP2C9, PCDHB8, MS4A3, SIGLEC10, GZMK, PRSS37, ZNF391, IFNA2, LILRB4, KIR3DL2, RBL2, GOLGA6A, TIGD7, PRTN3, IFNA21, FCGBP, KIR2DL2, PCDHB1, ZNF749, PNLIPRP1, ZFP69B, MS4A4A, ASPNAT, KRT16, TRIM51G, FFAR3, AKR1C2, CBY1, PSG1, ZNF679, ZNF736, NACAD, AGAP9, SLC22A4, ZNF45, ZNF723, TRIM48, ZNF69, PCDHGB2, APOL2, IFNA13, ZNF556, UBE2N, PCDHGA9, SLC22A5, ABCA9, TAAR8, ZNF430, CD1C, ZACN, PCDHAC1, ANKRD18B, GOLGA8T, PCDHA11, PCDHA1, PCDH12, ZNF253, PCDH20, PCDHB5, ZNF888, PCDHA10, PCDHA7, GOLGA8R, PCDHB14, CCR8, RFPL3, ANKRD30B, KRTAP10-11, FUT1, SLC22A12, ZNF526, MS4A6A, PCDHB6, FCER1A, ZNF774, VPREB3, KRTAP5-9, ZNF431, PCDHAC2, KLK14, CNTNAP5, AGAP3, PSG8, KRTAP4-2, ABO, ZNF92, ERVFC1, A3GALT2, ELANE, SIGLEC14, COL27A1, ZNF492, CASR, COL4A5, CASP5, ZNF852, DNAJB6, ZFP90, KRTAP1-1, PRSS58, PCDH18, FCGR3B, PCDHGA5, LGALS4, ZNF846, ZFP37, GOLGA2, TAAR1, ZFP92, TIGD2, ZNF491, ADAM19, ZNF160, ADAM29, AKR1C4, HLA-F, A1BG, RHAG, SLFN11, ZNF534, HSD17B11, SERPINF2, IFNA8, PCDH11Y, ZNF559, PEG3, KRT32, FCAR, ZNF429, ZNF732, AKR1B1, KRT19, CCR4, FPR3, SERPINB1, KLK10, ZNF155, CYP4A11, SIGLEC9, FCAMR, IFNA7, GOLGA8H, ZNF778, KIR2DS3, ZNF785, KRTAP10-3, CXCR4, KRTAP10-4, CXCR2, LRP6, COL13A1, ACTN2, ZNF599, IFNA17, GZMB, CYP2R1, ZNF347, PECAM1, MS4A5, CDH16, CYP2C19, CFH, KRTAP10-2, ZNF35, KRTAP5-8, CFHR5, ZNF90, FCRL3, PRB1, ZNF79, CD300LD, ZNF560, KRTAP10-12, CYP4F3, KRT25, ZNF664, PCDHB12, TIGD1, KRTAP4-11, ACSM3, FCGR3A, ZNF619, PCDH19, ZNF557, KRT20, ZNF705G, F13B, ZNF716, FFAR2, KRTAP5-11, ZNF561, HLA-A, ZNF718, KRTAP5-7, CXCR1, CYP4F11, KLK4, ADAM8, ZNF714, CYP4F12, KRTAP9-4, ZNF8, PCDHGA4, TRIM51, CHRNA7, MS4A10, PCDHGA2, RHBG, SEC14L6, ZNF566, SLC22A25, ZNF502, KIR2DL3, ZNF514, GPR161, ZNF684, KIR2DL5A, VSIG10L, ZNF468, TRIM64B, ZNF620, MS4A8, ADAM33, KCNMB4, ACSM2B, TRIM49D2, PCDHB15, ZNF28, KRT36, ERVV-1, CCR7, CCR3, PCDHA6, ZNF695, LAIR1, PSG7, CD300A, HTR3A, GP6, HTN1, SLC22A15, ZNF257, KRT12, PCDHA5, ZNF480, ZNF595, ZNF506, CELA3A, ERVV-2, TRIM49B, SLC22A2, SERPINB3, TRIML1, TAAR6, CDHR4, KRTAP9-8, KRTAP4-8, ZNF266, KIR3DL1, ZNF775, PKD1L3, ZNF285, CYP4F2, KLK15, PCDHB2, CNTNAP2, MS4A1, SLFN12L, PCDHB3, TAS1R2, SERPINB7, FMO4, MS4A15, P2RX3, ANKRD26, FCRLA, LRP5, CEACAM4, PCDH15, ZNF260, CYP2A6, ZNF701, SERPINB5, CCR6, ZNF596, ZNF528, KIR2DS1, GSTT2, ZNF577, GOLGA8A, RAET1G, ZNF789, ADAM28, ZFP69, CASP4, ZNF550, HNRNPA3, KIR2DS2, SLFN5, CCR10, KRT39, AKR7A2, KRT40, PCDHGA6, PRR4, ATP13A3, ACSM1, NAT8, CYP2D6, GOLGA8J, CCR1, PCDH10, PSG4, ZNF214, FMO5, MAG, LGALS7B, CYP2C18, KRT35, ZNF682, LILRB1, MROH2B, GOLGA8O, GPR139, TAS1R3, ZNF555, ZNF487, ZNF610, KRTAP4-5, KIR2DS5, PCDHA3, KLK8, PGPEP1, KRTAP5-3, ANKRD20A1, ZNF223, ACTN4, KRT15, MEDAG, PKD2, ADAMDEC1, HNRNPA1, CCR9, GOLGA6B, CNTNAP1, KRT24, CBY3, ANKDD1A, SLC6A20, FMO3, ZNF689, PCDHGB7, SLC22A6, KRTAP1-4, ZNF354C, CEACAM3, KLK6, SLFN12, KRTAP2-2, CYP2E1, PRSS54, CYP2W1, APOL5, MROH2A, LOC100653049, FCGR1A, CD1E, GOLGA6D, HLA-B, ACKR2, KRTAP2-3, RHCE, STATH, ZNF77, ANKRD7, GOLGA8M, LILRB3, ZNF730, PKD2L2, VN1R1, KRTAP16-1, CLC, MS4A2, PRH2, ZNF74, KRTAP1-5, SERPINC1, ZNF177, SERPINE2, KRT33B, SLC22A1, SLC22A7, ACKR3, GPR32, KRT9, ZNF439, CFHR4, AKR1A1, IFNE, SIGLEC5, GOLGA8Q, JRKL, MS4A6E, KRT23, ZNF486, CYP3A5, AZGP1, COL6A6, SEC14L2, GABRR2, HTR3C, ZNF100, ZFP41, ADAM9, ZNF626, SLC22A17, KLK9, HFE, VN1R3, APOL4, KRTAP26-1, ZNF768, SLC22A11, TREM2, SERPINA7, SERPINI2, CXCR3, KRT38, CYP3A7, SLC22A8, MICB, PCDHGA7, CYP4A22, CCRL2, SIGLEC12, P2RX2, SLC22A3, JRK, BFSP2, KRTAP4-3, KCNMB2, KRT18, BMPER, ZNF611, FFAR1, ADAM30, KRT37, TIGD5, FCRL1, CYP3A4, ADAM32, SIGLEC16, LGALS13, CYP2B6, PNLIPRP3, ZNF764, ZNF146, ZNF562, RFPL4A, LILRA1, ACTN1, KRTAP9-1, ZNF2, CD300E, SLC22A24, ZNF737, ABCA8, ZNF234, CFD, HTR3B, MROH1, ZNF189, ZNF93, SERPINA1, ZNF678, PTCHD1, ADAM12, ERVFRD-1, AGT, IFNL3, ZNF135, CEACAM1, CD300LF, PCDHA4, FPR1, ZNF713, KLK5, ZNF483, ZNF10, ERVW-1, PCDH1, ZNF331, DNAJB8, RBM44, KIR2DL1, KRTAP10-10, HLA-G, ABCA5, ZNF674, ZNF705A, CD1D, PCDHB7, ZNF98, VN1R4, ZNF587B, P2RX6, ZNF7, NCR1, GRIN3A, SERPINB4, KRTAP13-1, ULBP2, APOLD1, GZMM, ZNF404, IGSF1, GSTT4, ZNF558, TRIM77, PCDHB10

Column: 439_2024_2715_MOESM1_ESM.xlsx-No_recent_paralogues-No_Paralogues
Genes (36): BPHL, GUF1, RNF32, ZNF474, CALML4, DHDH, GPATCH4, SPATA4, CCDC163, EXO5, IL34, DEFB126, SCYGR10, NUDT13, ARMS2, MOK, LPA, TCHHL1, CATSPER2, GEN1, GDPD4, SPMAP2, UNC93A, EFCAB13, MDP1, GBA3, VWDE, DNAJC28, TLR5, MYCT1, SPATA45, PSORS1C2, C12orf60, PSORS1C1, PKHD1L1, PBOV1

Column: 439_2024_2715_MOESM2_ESM.xlsx-Sheet1-Additional_table_6; 439_2024_2715_MOESM6_ESM.xlsx-Additional_table_2-Unnamed_1
Genes (211): PTCHD3, ZAN, COL6A5, FCGR2C, ACTN3, ZNF860, RHD, FAM187B, KRTAP1-1, GUCA1C, OR1S1, CELA1, OR5AL1, EFCAB13, SLFN12L, PRB1, OR52E1, TPSD1, PSORS1C1, ZNF480, PSG9, SLFN13, KRT37, RABL2A, GSTT2, OR10X1, COL16A1, MOK, AKR1E2, VN1R5, OR4P4, OR4C16, KLK12, CNTNAP3B, OR4C45, OR51B5, OR5K2, GRIN3B, ANKDD1B, SIGLEC5, ZNF80, PNLIPRP2, CALML4, RFPL1, SPEGNB, CCR5, ABCA10, IL34, SLC22A14, CD200R1L, GPATCH4, OR6C1, OR10J4, OR2T7, NACA2, OR10C1, EBLN2, FUT2, PKD2L1, GPRC6A, ZNF117, TAAR2, OR52A1, LGALS8, OR10A6, PKHD1L1, MS4A14, OR51F1, OR5K4, OR12D1, PSORS1C2, EXO5, TIGD6, GUF1, KRTAP10-6, CASP12, KRT24, RETNLB, OR51I1, CYP3A5, OR2B11, CYP4B1, CFHR1, PSG1, AKR7L, DNAJB7, OR4Q2, IFNA10, HTR3D, OR2T4, GPR142, PRSS48, GBA3, ANKRD36, CD300H, ADAM2, IFNL4, ACSM2A, ZNF474, OR2D2, SEC14L4, OR8J2, SLC6A18, MYCT1, OR52N4, OR8B3, ULBP3, OR2T11, VWDE, GEN1, TCHHL1, OR4L1, HSD17B13, OR2W3, OR1B1, OR2L8, SIGLEC12, OR3A1, CATSPER2, OR52D1, HTN3, DDIT4L, OR8G1, RNF32, P2RX5, SLC22A10, CHRFAM7A, DNAJC28, SLC22A25, OR11H7, OR4X1, SCYGR10, OR6C74, OR2V2, KRTAP13-2, OR4X2, OR4C11, OR2T27, ZNF681, IFNE, MDP1, OR10AC1, OR2F1, TPSB2, GPR33, MS4A12, EGF, ZACN, OR52P1, PGPEP1L, OR10J1, OR2J1, SERPINA2, OR4K3, SIGLEC16, NUDT13, OR2S2, KRTAP4-8, PSG8, PSG7, IDO2, TEX26, KIR2DS4, CCDC163, OR6Q1, LPA, OR5M1, MROH5, OR51Q1, OR5AR1, H2BW2, HNRNPA1L2, PBOV1, ATP13A5, DEFB126, GAB4, OR10AD1, ARMS2, DHDH, TLR5, GDPD4, CYP2D7, PKD1L2, GPR42, ABO, SERPINB11, OR4D6, BPHL, OR52B4, GOLGA8S, OR51I2, GPR135, ALG1L2, UNC93A, OR2AG1, SDR42E1, OR2D3, FMO2, CYP3A43, GABRR3, CYP2F1, OR4D10, OR1D5, KCNMB3, UBE2NL, RHBG, AGAP6, ERV3-1, C12orf60, APOL3, PCDHGA8

Column: 439_2024_2715_MOESM4_ESM.xlsx-Additional_table_3_Summary-Additional_table_3; 439_2024_2715_MOESM4_ESM.xlsx-Human_Protein_atlas-Gene_Name; 439_2024_2715_MOESM4_ESM.xlsx-Human_Protein_atlas-Unnamed_46
Genes (16): SPATA4, CFHR1, ADAM2, DHDH, LGALS8, CBY2, TLR5, GPR135, RHBG, TPSD1, BPHL, KRT24, SIGLEC5, C12orf60, PTCHD3, SLC6A18

Column: 439_2024_2715_MOESM4_ESM.xlsx-Additional_table_3_Summary-Unnamed_2; 439_2024_2715_MOESM4_ESM.xlsx-Human_Proteome-Adult-Gene_Name; 439_2024_2715_MOESM4_ESM.xlsx-Human_Proteome-Adult-Gene_Name_1
Genes (21): CFHR1, ADAM2, LGALS8, PNLIPRP2, EGF, GBA3, GPATCH4, GUF1, LPA, COL6A5, ACSM2A, COL16A1, APOL3, BPHL, ACTN3, CBY2, PKHD1L1, MYCT1, HSD17B13, SEC14L4, GSTT2

Column: 439_2024_2715_MOESM4_ESM.xlsx-Additional_table_3_Summary-Unnamed_4; 439_2024_2715_MOESM4_ESM.xlsx-Deep_Proteome-Gene_Name; 439_2024_2715_MOESM4_ESM.xlsx-Deep_Proteome-Gene_Name_1
Genes (38): PSG1, CBY2, AKR7L, TLR5, COL16A1, HSD17B13, ZNF474, NUDT13, ULBP3, EGF, CYP3A5, ACTN3, ANKRD36, LGALS8, CFHR1, SIGLEC12, SEC14L4, BPHL, GPATCH4, PKHD1L1, ACSM2A, GBA3, PSG9, SLFN13, FCGR2C, COL6A5, APOL3, PSG7, PNLIPRP2, CYP4B1, GUF1, FUT2, CALML4, DYNLT5, IL34, MYCT1, SIGLEC5, GEN1

Column: 439_2024_2715_MOESM4_ESM.xlsx-Additional_table_3_Summary-Unnamed_6; 439_2024_2715_MOESM4_ESM.xlsx-Human_Proteome-Fetus-Unnamed_0
Genes (11): CYP3A5, ACSM2A, LGALS8, COL16A1, PSG1, BPHL, ACTN3, PSG9, GUF1, GBA3, GSTT2

Column: 439_2024_2715_MOESM4_ESM.xlsx-Additional_table_3_Summary-Unnamed_8
Genes (50): GUF1, ULBP3, SEC14L4, CYP3A5, ACTN3, AKR7L, LPA, DHDH, C12orf60, LGALS8, DYNLT5, TPSD1, GEN1, ADAM2, ACSM2A, HSD17B13, PSG1, KRT24, SIGLEC5, SPATA4, CYP4B1, MYCT1, PTCHD3, IL34, GPATCH4, CBY2, PNLIPRP2, BPHL, ZNF474, APOL3, GPR135, FCGR2C, SIGLEC12, RHBG, GSTT2, PSG7, PSG9, COL16A1, GBA3, ANKRD36, SLFN13, COL6A5, SLC6A18, FUT2, NUDT13, EGF, TLR5, PKHD1L1, CFHR1, CALML4

Column: 439_2024_2715_MOESM5_ESM.docx-0-Gene
Genes (11): CFHR1, ACTN3, GUF1, HSD17B13, CCR5, OR2W3, TLR5, ARMS2, CYP3A5, LPA, CASP12

Column: 439_2024_2715_MOESM7_ESM.xlsx-Additional_table_1-Additional_table_1
Genes (246): IGL, DEFB126, OR4P4, OVCH2, OR51G1, PKD2L1, OR2T4, CYP3A5, GUCA1C, CELA1, HNRNPA1L2, IFNL4, ANKRD36, GABRR3, FMO2, OR4C16, HTR3D, CASP12, GPRC6A, SERPINB11, OR8U3, OR2AG1, KRTAP13-2, OR2D3, RHBG, CFHR1, OR52A1, SLC22A25, OR51B2, HSD17B13, APOL3, OR5M1, SPATS1, CCDC163, KIAA1755, OR52R1, PNLIPRP2, RETNLB, OR2V2, PTCHD3, OR2B11, GPR33, AGAP6, MOK, OR52L1, DNAJC28, CYP2D7, PKD1L2, H2BW2, PKHD1L1, EBLN2, SLFN13, SLFN12L, P2RX5, OR4E1, CATSPER2, ACSM2A, PRSS48, OR8B4, C12orf60, KRT37, IFNE, OR2T7, OR2F1, OR10C1, VWDE, CNTNAP3B, OR51I2, OR1A1, MDP1, RHD, KRT24, OR1S1, TIGD6, TPSD1, TCHHL1, MS4A12, OR52D1, SIGLEC16, OR10AD1, OR12D1, RFPL1, ATP13A5, PSG9, PSORS1C1, RNF32, IL34, OR2J1, OR8J2, FUT2, PSORS1C2, SDR42E1, OR4D6, OR51B5, ALG1L2, MAL2, PSG7, OR10AC1, OR51I1, SPATA4, ZNF480, CCR5, ANKDD1B, COL16A1, KIR2DS4, OR8D2, OR1D5, OR2W3, OR5H6, TMEM158, OR2S2, GDPD4, OR5K2, OR2L8, OR2D2, SLC22A14, ERV3-1, KRTAP4-8, CYP2F1, OR52P1, EFCAB13, CD200R1L, KRTAP1-1, OR51Q1, AKR1E2, OR52E1, UNC93A, OR10A6, FAM187B, OR2T11, SIGLEC12, TAAR9, GPR42, OR4E2, EXO5, KLK12, SIGLEC5, OR5D13, FCGR2C, OR10X1, OR8G1, OR4C11, TAAR2, LPA, OR1B1, NACA2, ABCA10, TEX26, OR1D4, ZNF474, GPR135, TLR5, KRTAP10-6, OR4D10, COL6A5, OR5K4, ULBP3, LILRA3, DHDH, OR6Q1, IFNA10, DNAJB7, PCDHGA8, SLC22A10, CYP4B1, VN1R5, LGALS8, RABL2A, OR4Q2, SERPINA2, PGPEP1L, PSG8, SEC14L4, ZACN, SEC22B, ZNF80, GPATCH4, IDO2, KCNMB3, NUDT13, OR11H7, DDIT4L, ADAM2, OR4K3, SPEGNB, EGF, GOLGA8S, OR1F1, OR51F1, OR9K2, OR4L1, ARMS2, UBE2NL, GSTT2, ACTN3, FAM246C, ZNF681, OR3A1, ABO, CYP3A43, PBOV1, OR4C45, OR5AL1, PSG1, OR4C5, CD300H, VN1R3, HTN3, SCYGR10, PSAPL1, OR52B4, GRIN3B, GSTT2B, OR52N4, ZNF860, OR8K3, OR6C74, OR5L1, OR10J1, GBA3, OR4X2, OR52H1, GPR142, OR6J1, OR5AR1, MYCT1, GEN1, CALML4, SLC6A18, ZNF117, OR8B3, OR7C2, BPHL, GAB4, CHRFAM7A, OR12D2, PRB1, OR6C1, OR10J4, GUF1, MROH5, TPSB2, OR4X1, OR2T27, MS4A14, ZAN
